Paper: PMC2496917 (part 1 of 2)
Gene lists read by software from the paper's tables and supplementary files (Rummagene). Names were converted to human gene symbols, whatever the organism studied; row order is not kept.

Column: 1471-2164-9-348-S1.xls-BT-474-DOWN-REGULATED
Caption: The microarray analyses showed that altogether **1**  Additional File 1Differentially expressed genes after RPS6KB1 siRNA treatments in breast cancer cell lines  Click here for file
Genes (105): ABL1, ADA2, ADAMTS15, ADAMTS4, ADAMTSL1, ADCY10, ADGRD2, ADIPOQ, ALOX5AP, ANKRD45, APOC2, AQP10, ARHGAP20, ARL11, ATF7IP2, B2M, B3GAT2, CADM2, CAPZA1, CARD6, CCDC88A, CD40, CDKN2B, CEP126, CIITA, CILP2, CNGB1, DKKL1, DLEU7, DNER, DOCK8, DSG3, DSTYK, FGF2, FMN2, GABRA4, GIMAP1, GK, GKN1, GNG3, GNRHR, GPR158, GRIN3A, GRK1, GSPT2, GYPC, HS3ST5, IL4, IRF8, KDR, KIR2DS4, KLF17, KLK2, LOXHD1, LYRM7, LYSMD3, MAOB, MBD2, MECOM, MS4A1, MTUS2, MUCL3, NECAB2, NEXN, NPTX1, NUDT12, OR11H12, OR2W3, OR4C46, PALM2AKAP2, PCDH10, PCDH11Y, PDZK1IP1, PHYHD1, PLA2G3, PPP1R12B, PRKCQ, PSORS1C2, PTGIS, PTGS2, PZP, RIT2, RPS6KB1, SERPINB13, SFRP4, SLC4A8, SLCO1B3-SLCO1B7, SMR3B, SPAG11B, SPRR2D, ST3GAL6, STK32B, TAL1, TCL1A, TM4SF19, TMEM108, TMEM71, TNNT3, TPD52L3, TSPAN32, UPK3A, VIL1, WDR19, ZFP41, ZSCAN4

Column: 1471-2164-9-348-S1.xls-MCF-7-DOWN-REGULATED
Caption: The microarray analyses showed that altogether **1**  Additional File 1Differentially expressed genes after RPS6KB1 siRNA treatments in breast cancer cell lines  Click here for file
Genes (164): ABL1, ADA2, ADAMTS15, ADAMTS4, ADAMTSL1, ADGRD2, ADIPOQ, AKR1B10, ALDH1A3, ANO6, ANXA1, APOC2, AQP10, ARHGAP20, ARL11, ARL14, ATF7IP2, B3GAT2, B4GALT6, BIRC7, BRINP3, BST2, CALD1, CAPZA1, CCDC62, CCL25, CCL5, CD36, CD40, CDH26, CDKN2A, CELF6, CEP126, CIITA, CLDN1, CLIP4, CNGB1, COL5A1, CPLX2, CRYBA4, CYSLTR2, DDX60, DFFB, DKKL1, DLEU7, DMRTC1, DNER, DNM3, DOCK3, DOK6, DPY19L2, DSTYK, ERG, FGF2, FMN2, FOLH1, FSTL5, FUT3, GABRA4, GALM, GIMAP1, GK, GKN1, GLP2R, GNRHR, GOLGA6B, HCK, IFI27, IFI44L, IFI6, IFIT1, IFIT2, IFIT3, IFNB1, IFNL3, IL4, IL6, INHBA, IRF8, ITGAL, ITGAM, ITGB6, JAZF1, KALRN, KCNK3, KIAA0232, KIR2DS4, KLF17, L1CAM, LCT, LRRN3, MAOB, MBD2, MECOM, MED18, MUCL3, MYF5, MYORG, NCF2, NECAB2, NEURL3, NEXN, NPTX1, NPTX2, NTRK3, OAS2, OASL, OLIG2, OR2W3, OR4C46, OXGR1, PALM2AKAP2, PARP14, PDK4, PDZK1IP1, PHYHD1, PLAT, PPP1R12B, PRKCQ, PSORS1C1, PTGIS, RELB, RIT2, RPS6KB1, RSAD2, SBSPON, SCD, SEMA5A, SERBP1, SERPINB13, SLC16A5, SLC1A1, SLC22A11, SLC51A, SLCO1B3-SLCO1B7, SMR3B, SNAI2, SOX15, SPAG11B, SSTR4, ST3GAL6, STAT4, STK32B, TAL1, TCN2, TLR9, TM4SF19, TMEM139, TMEM45A, TMEM71, TP63, TPD52L3, TRIM49, TSPAN32, TSPAN7, UBD, UGT1A6, UHMK1, VGLL1, XAF1, ZFP41, ZNF224, ZNF354C, ZSCAN4

Column: 1471-2164-9-348-S1.xls-Common_with_at_least_2_siRNAs-DOWN-REGULATED
Caption: The microarray analyses showed that altogether **1**  Additional File 1Differentially expressed genes after RPS6KB1 siRNA treatments in breast cancer cell lines  Click here for file
Genes (64): ABL1, ADA2, ADAMTS15, ADAMTS4, ADAMTSL1, ADGRD2, ADIPOQ, APOC2, AQP10, ARHGAP20, ARL11, ATF7IP2, B3GAT2, B4GALT6, CAPZA1, CD40, CEP126, CIITA, CNGB1, DKKL1, DLEU7, DNER, DSTYK, FGF2, FMN2, GABRA4, GIMAP1, GK, GKN1, GNRHR, IL4, IRF8, KIR2DS4, KLF17, MAOB, MBD2, MECOM, MUCL3, NECAB2, NEXN, NPTX1, OR2W3, OR4C46, PALM2AKAP2, PDZK1IP1, PHYHD1, PPP1R12B, PRKCQ, PTGIS, RIT2, RPS6KB1, SERPINB13, SLCO1B3-SLCO1B7, SMR3B, SPAG11B, ST3GAL6, STK32B, TAL1, TM4SF19, TMEM71, TPD52L3, TSPAN32, ZFP41, ZSCAN4

Column: 1471-2164-9-348-S1.xls-Common_with_3_siRNAs-Gene_name
Caption: The microarray analyses showed that altogether **1**  Additional File 1Differentially expressed genes after RPS6KB1 siRNA treatments in breast cancer cell lines  Click here for file
Genes (42): ABL1, ADA2, ADAMTS15, ADAMTSL1, ADIPOQ, APOC2, AQP10, ARL11, CD40, CIITA, DKKL1, DNER, FMN2, GABRA4, GIMAP1, GK, GNRHR, IL4, IRF8, KIR2DS4, KLF17, MUCL3, NECAB2, NEXN, OR2W3, PALM2AKAP2, PDZK1IP1, PHYHD1, PPP1R12B, PRKCQ, RPS6KB1, SERPINB13, SLCO1B3-SLCO1B7, SMR3B, SPAG11B, ST3GAL6, STK32B, TAL1, TM4SF19, TMEM71, TPD52L3, ZFP41

Column: 1471-2164-9-348-S2.xls-24h_Ly294002-Ensembl_Gene_ID
Caption: then studied gene expression alterations caused by inhibition of PI3K/mTOR pathway by PI3K inhibitor Ly**2**  Additional File 2Differentially expressed genes after inhibitor treatments in breast cancer cell lines  Click here for file
Genes (501): ABCA12, ABCA5, ACTB, ACTG2, ACTL6B, ACVR1, ACYP2, ADAMDEC1, ADAMTS8, ADARB1, ADAT2, ADCY2, ADISSP, ADPGK, ADRM1, AEN, AFG3L2, AFP, AGMAT, AGPAT5, AHR, AHSA1, AK1, AKR1B1, AKT1, ALDH1A3, ALDH3B1, ALDOA, ALG13, AMFR, ANAPC7, ANKRD13D, ANO1, ANP32B, AOC3, AP1M2, APOBEC3B, AQP7, ARF3, ARF5, ARFGAP2, ARL8B, ARPC1B, ASAP1, ASCL2, ASPM, ASPSCR1, ATAD2, ATAD3B, ATAD5, ATF3, ATOSA, ATP5F1B, ATP5MC1, ATP8A1, ATXN2L, AUP1, AURKA, AURKAIP1, AVP, B4GALT2, BACH2, BBS1, BCL6, BCLAF1, BFSP2, BMS1, BTG1, C11orf58, C19orf53, C1QTNF4, C5AR1, CA12, CA5A, CALCOCO1, CAMKK1, CAPN11, CAPN2, CARD9, CBLB, CCDC120, CCDC198, CCDC28A, CCND1, CCNDBP1, CCNG2, CCT3, CD55, CD9, CDC37, CDC42EP1, CDC6, CDCA5, CDCA7, CDH16, CDH5, CDIN1, CDK1, CDK10, CDK6, CFHR3, CFTR, CHCHD7, CHD6, CHEK1, CHMP2A, CIB3, CITED2, CKB, CLCA2, CLIC3, CLK1, CLUL1, COBLL1, COMMD4, COQ4, CORO1B, COX4I1, CPEB4, CRK, CROCC, CSN3, CTDSPL, CTPS1, CXCL12, CXCL8, CYCS, CYP1B1, CYP4A11, DAPK3, DCTD, DDX6, DLG5, DNAI2, DNAJA1, DRC3, DST, DTL, DTYMK, DUS1L, DUSP1, DUSP6, DYNLRB2, ECE1, ECE2, ECHS1, ECT2, EDF1, EDN1, EEF1A2, EFCAB6, EGR1, EGR2, EHHADH, EIF2B5, EIF4G1, EIF5, ELOVL5, EMD, EML1, EMP1, ENO1, EPHA5, EPN3, EPRS1, EPYC, ETFDH, EWSR1, EXOSC9, F11R, FAH, FBXO32, FBXW5, FDPS, FEN1, FH, FLII, FOS, FOXD3, FOXN2, FOXQ1, FRY, FTL, FUNDC2, FZD7, GADD45GIP1, GAPDH, GCLC, GFAP, GFRA1, GINS3, GJA8, GMDS, GPATCH4, GPRC5A, GRM4, GSC2, GUCA2B, H2AC6, H2AX, HASPIN, HDLBP, HES6, HIRA, HMGCS1, HNRNPA1, HNRNPA2B1, HNRNPAB, HOXD9, HPCA, HPX, HSD17B11, HSD17B14, HSP90AA1, HSPA8, HYAL3, HYI, IER3, IGFBP2, IGFBP4, IL12RB1, IL1A, IL1B, IL25, INPP5A, INPP5D, INPPL1, INSM2, INTS11, IRGC, ITIH2, JOSD2, KARS1, KCND3, KDM4D, KEL, KIF3C, KLF2, KLHL24, KREMEN2, KRT18, KRT33A, KRT86, KRTAP9-8, LALBA, LDHA, LFNG, LIF, LMNA, LMNB2, LONP1, LRP8, LRRC59, LSM4, LTBP4, LYZL4, MACROH2A2, MAGEA6, MAP2, MAPRE1, MARS1, MCM6, MCM7, MED24, MEP1B, MESP1, MEX3B, MGP, MIGA2, MLEC, MMP24OS, MPP4, MPPED2, MRPL27, MRPL52, MRPS23, MSRA, MT1B, MT1F, MT1G, MT2A, MTCH2, MTHFSD, MUC4, MXD4, MXI1, MYADM, MYBL2, MYL6, NAA10, NDP, NDUFA10, NDUFS6, NDUFS8, NDUFV1, NEB, NEDD4L, NET1, NEURL2, NIT2, NLRP12, NOP56, NR3C1, NR4A1, NRTN, NT5C, NT5DC2, NTN4, NUCKS1, NUDT8, ODF2, OGA, OPRK1, OR2Z1, OR51E2, OR5P2, OSBPL11, P2RY6, P3H3, P4HB, PABPC4, PADI2, PAK4, PBDC1, PCCB, PCDHB15, PCMT1, PDAP1, PDHA2, PDIA2, PDSS1, PDZK1IP1, PEAK1, PECR, PFDN4, PGAP4, PGR, PGRMC1, PHB1, PIKFYVE, PKIB, PLCZ1, PLIN2, PNRC1, POLD1, POLDIP2, POLR2E, POMK, POU4F2, PPM1E, PRDX1, PRDX2, PRKAG3, PRKAR2A, PRP4K, PRPF19, PRPF31, PRR14, PRRG2, PSAP, PSCA, PSMB6, PSMB7, PSMC5, PSMD3, PSMD4, PSMD6, PTP4A1, PTP4A2, PTPA, PTPN12, RAB32, RAB40A, RAB5B, RAD54L, RAG2, RANBP1, RAPGEF5, RBMXL2, RDH13, RELN, RFC5, RFX1, RNASET2, ROMO1, RPE65, RPL10L, RPL18, RPL35, RPS14, RPS15, RPS19, RPS2, RPS3, RRS1, S100A14, S100A6, S100A8, S100A9, S100P, SACK1E, SAMM50, SAP18, SAT1, SCGB2A2, SEC62, SEMA6D, SENP2, SEPTIN10, SERPINB6, SET, SF3B2, SHC1, SHQ1, SIGMAR1, SIL1, SIPA1L3, SIRT1, SIX4, SLC16A11, SLC22A23, SLC25A18, SLC25A24, SLC29A1, SLC2A2, SLC33A1, SLC45A2, SLC5A6, SLC9A2, SLC9A3, SMARCD2, SNCG, SNRNP25, SNRPB, SNRPF, SNRPN, SNTG2, SNX17, SORL1, SPRY1, SRP9, SRSF2, SRSF5, SRSF7, SSNA1, STIP1, STOML2, STS, SURF4, SURF6, TACC3, TCN1, TFRC, TGFBI, TGIF1, TIMM10, TJP1, TKT, TLE6, TLR8, TMED2, TMEM11, TMEM160, TMEM45B, TNFAIP6, TNNI2, TNNT2, TNNT3, TPD52L1, TPI1, TRAPPC2L, TREM1, TRIM3, TRIM4, TRIM48, TRMT61A, TSPAN12, TSPO, TSR1, TSSK6, TTC39A, TUBA1A, TUBA1C, TUBB4A, TUFM, TYMS, UBE2S, UPK1B, UQCC2, USP5, VAPB, VIM, VOPP1, VPS41, WAS, WDR48, WNK4, XRCC6, XRN2, ZFYVE1, ZNF607

Column: 1471-2164-9-348-S2.xls-24h_Ly294002-HGNC_Symbol
Genes (514): ABCA12, ABCA5, ACTB, ACTG2, ACTL6B, ACVR1, ACYP2, ADAMDEC1, ADAMTS8, ADARB1, ADAT2, ADCY2, ADISSP, ADPGK, ADRM1, AEN, AFG3L2, AFP, AGMAT, AGPAT5, AHR, AHSA1, AK1, AKR1B1, AKT1, ALDH1A3, ALDH3B1, ALDOA, ALG13, AMFR, ANAPC7, ANKRD13D, ANO1, ANP32B, AOC3, AP1M2, APOBEC3B, AQP7, ARF3, ARF5, ARFGAP2, ARHGDIG, ARL8B, ARPC1A, ARPC1B, ASAP1, ASB3, ASCL2, ASPM, ASPSCR1, ATAD2, ATAD3B, ATAD5, ATF3, ATOSA, ATP5F1B, ATP5MC1, ATP8A1, ATXN2L, AUP1, AURKA, AURKAIP1, AVP, B4GALT2, BACH2, BCL6, BCLAF1, BFSP2, BMS1, BTG1, C11orf58, C19orf53, C1QTNF4, C5AR1, CA12, CA5A, CALCOCO1, CAMKK1, CAPN11, CAPN2, CARD9, CBLB, CCDC120, CCDC198, CCDC28A, CCND1, CCNDBP1, CCNG2, CCPG1, CCT3, CD55, CD9, CDC37, CDC42EP1, CDC6, CDCA5, CDCA7, CDH16, CDH5, CDIN1, CDK10, CDK6, CFTR, CHCHD7, CHD6, CHEK1, CHMP2A, CIB3, CITED2, CKB, CLCA2, CLIC3, CLK1, CLUL1, COBLL1, COMMD4, COQ4, CORO1B, COX4I1, CPEB4, CRIP1, CRK, CROCC, CSN3, CTDSPL, CTPS1, CXCL12, CXCL8, CYCS, CYP1B1, CYP4A11, DAPK3, DCTD, DDX6, DLG5, DNAI2, DNAJA1, DRC3, DST, DTL, DTYMK, DUS1L, DUSP1, DUSP6, DYNLRB2, ECE1, ECE2, ECHS1, ECT2, EDF1, EDN1, EEF1A2, EEF1G, EGR1, EGR2, EHHADH, EIF2B5, EIF4G1, EIF5, EIF6, ELOVL5, EMD, EML1, EMP1, ENO1, EPHA5, EPN3, EPRS1, EPYC, ETFDH, EWSR1, EXOSC9, F11R, FAH, FBXO32, FBXW5, FDPS, FEN1, FH, FLII, FOS, FOXD3, FOXN2, FOXQ1, FRY, FTL, FUNDC2, FZD7, GADD45GIP1, GAPDH, GCLC, GFAP, GFRA1, GINS3, GJA8, GMDS, GPATCH4, GPRC5A, GRM4, GSC2, GUCA2B, H2AC6, H2AX, HASPIN, HDLBP, HES6, HIGD1A, HIRA, HLA-B, HLA-F, HLA-G, HMGCS1, HNRNPA1, HNRNPA2B1, HNRNPAB, HOXD9, HPCA, HPX, HSD17B11, HSD17B14, HSP90AA1, HSPA8, HYI, IER3, IFNA14, IGFBP2, IGFBP4, IL12RB1, IL1A, IL1B, IL25, INPP5A, INPP5D, INPPL1, INSM2, INTS11, IRGC, ITIH2, JOSD2, KARS1, KCND3, KDM4D, KEL, KIF3C, KIR3DL2, KLF2, KLHL24, KREMEN2, KRT18, KRT86, KRTAP9-4, LALBA, LDHA, LFNG, LIF, LMNA, LMNB2, LONP1, LRP8, LRRC59, LSM4, LTBP4, LYZL4, MACROH2A2, MAGEA3, MAP2, MAPRE1, MARS2, MCM6, MCM7, MED24, MEP1B, MESP1, MEX3B, MGP, MIGA2, MLEC, MPP4, MPPED2, MRPL12, MRPL27, MRPL52, MRPS23, MSRA, MT1B, MT1G, MT1H, MT2A, MTCH2, MTHFSD, MUC4, MXD4, MXI1, MYADM, MYBL2, MYL6, NAA10, NDP, NDUFA10, NDUFA13, NDUFS6, NDUFS8, NDUFV1, NEB, NEDD4L, NET1, NEURL2, NIT2, NLRP12, NOP56, NR3C1, NR4A1, NRTN, NT5C, NT5DC2, NTN4, NUCKS1, NUDT8, ODF2, OGA, OPRK1, OR2W1, OR2Z1, OR51E2, OR5P2, OSBPL11, P2RY6, P3H3, P4HB, PABPC4, PADI2, PAK4, PBDC1, PCCB, PCDHB15, PCMT1, PDAP1, PDHA2, PDSS1, PDZK1IP1, PECR, PFDN4, PFDN6, PGAP4, PGR, PGRMC1, PHB1, PIKFYVE, PKIB, PLCZ1, PLIN2, PNRC1, POLD1, POLDIP2, POLR2E, POU4F2, PPM1E, PRDX1, PRDX2, PRKAG3, PRKAR2A, PRKDC, PRP4K, PRPF19, PRPF31, PRR14, PRRG2, PSAP, PSCA, PSMB6, PSMB7, PSMB9, PSMC5, PSMD3, PSMD4, PSMD6, PTP4A1, PTP4A2, PTPA, PTPN12, RAB32, RAB40A, RAB5B, RAD54L, RAG2, RANBP1, RAPGEF5, RDH13, RELN, RFC5, RFX1, RNASET2, ROMO1, RPE65, RPL10L, RPL18, RPL35, RPS14, RPS15, RPS18, RPS19, RPS2, RPS3, RRS1, S100A14, S100A6, S100A8, S100A9, S100P, SACK1E, SAMM50, SAP18, SAT1, SCGB2A2, SEC62, SEMA6D, SENP2, SEPTIN10, SERPINB6, SET, SF3B2, SHC1, SHQ1, SIGMAR1, SIL1, SIPA1, SIPA1L3, SIRT1, SIX4, SLC16A11, SLC22A23, SLC25A18, SLC25A24, SLC29A1, SLC2A2, SLC33A1, SLC45A2, SLC5A6, SLC9A2, SLC9A3, SLIT1, SMARCD2, SNCG, SNRNP25, SNRPB, SNRPF, SNRPN, SNTG2, SNX17, SORL1, SPRY1, SRP9, SRSF2, SRSF5, SRSF7, SSNA1, STARD10, STIP1, STOML2, STS, SURF4, SURF6, TACC3, TCN1, TFRC, TGFBI, TIMM10, TJP1, TKT, TLE6, TLR8, TMED2, TMEM11, TMEM160, TMEM45B, TNFAIP6, TNNI2, TNNT2, TNNT3, TPD52L1, TPI1, TRAPPC2L, TREM1, TRIM3, TRIM4, TRIM48, TRMT61A, TSPAN12, TSPO, TSR1, TSSK6, TTC39A, TUBA1A, TUBA1C, TUBA4B, TUFM, TXNIP, TYMS, UBE2S, UHRF1, UPK1B, UQCC2, USP5, VAPB, VIM, VOPP1, VPS41, WAS, WDR48, WNK4, XRCC6, XRN2, ZFYVE1, ZNF607

Column: 1471-2164-9-348-S2.xls-48h_Ly294002-Ensembl_Gene_ID
Genes (540): ABCA5, ABCC3, ACADS, ACHE, ACTA2, ACTB, ACTG2, ACTL6B, ACVR1, ADAT2, ADHFE1, ADPGK, ADRA1B, AFF1, AGR2, AGTRAP, AHR, AHSA1, AK1, AKR1B1, AKT1, ALDH2, ALDOA, ALG13, ALG14, AMBP, AMOTL1, ANKRD13D, ANLN, ANP32B, AP1M2, APOBEC3B, ARF3, ARF6, ARHGAP35, ARHGAP4, ARPC1B, ASCL2, ASPSCR1, ATAD2, ATAD3B, ATAD5, ATF3, ATOSA, ATOX1, ATP1A3, ATP5F1B, ATP5F1C, ATP5MC1, AUP1, AURKA, AURKAIP1, B4GALT2, BACH2, BAG3, BCAS3, BCAT1, BCL6, BCLAF1, BFSP2, BIRC5, BLMH, BMP7, BPIFB1, BRCA1, BTG1, BTG2, BUB1, C11orf58, C19orf53, CA5A, CALCOCO1, CALD1, CALML5, CAPN11, CAST, CCDC28A, CCDC50, CCNB2, CCNDBP1, CCT3, CCT5, CD19, CD40, CD55, CD70, CD9, CDC42EP1, CDC45, CDC6, CDCA5, CDCA7, CDCA8, CDH16, CDK1, CDK6, CENPF, CENPM, CENPU, CEP55, CFHR3, CHAC2, CHEK1, CHMP2A, CITED2, CKB, CKS1B, CLCA2, CLIC3, CLSTN2, CNPPD1, COL8A2, COLEC11, COMMD4, COX4I1, CPLANE2, CRK, CROCC, CRY1, CSF2RA, CSN3, CSTB, CTPS1, CXCL12, CYBA, CYCS, DAPK3, DBI, DEF6, DERL1, DHFR2, DHRS2, DHX35, DMRT3, DNAI2, DNAJA1, DNAJB2, DNAJB9, DNAJC14, DNALI1, DRC3, DST, DTL, DTYMK, DUSP1, DUSP6, DYNLRB2, ECE1, ECE2, ECHS1, ECT2, EDF1, EDN1, EEF1A2, EFHC1, EGR1, EGR2, EIF2B5, EIF4A1, EIF4B, EIF4G1, EIF5, EIF5A, ELAPOR1, ELOVL5, EMD, ENO1, EPN3, EPRS1, ESPL1, ETFDH, EXOSC9, F11R, FAH, FAM131A, FANCA, FASTKD4, FBP1, FBXW5, FDPS, FEN1, FH, FLII, FLRT2, FOS, FOXD3, FOXM1, FOXQ1, FRY, GADD45GIP1, GAL3ST1, GAPDH, GASK1B, GBP1, GFRA1, GGCT, GGH, GJA9, GLO1, GPR137B, GPSM2, GRM4, GSS, GSTA3, GSTA5, H2AC6, H2AX, HABP2, HDGF, HDLBP, HES6, HJV, HMGB1, HMGB2, HMGCS1, HNRNPA1, HNRNPA2B1, HNRNPAB, HNRNPDL, HOXB2, HSD17B11, HSD17B14, HSP90AA1, HSPA8, HYAL3, HYLS1, IDH2, IER3, IGFBP2, IGFBP4, IGFL1, IL25, INHBB, INSIG1, INTS11, IQSEC1, ISOC2, ITGB1BP2, ITGBL1, IVL, JTB, JUNB, KEL, KIAA0586, KIF14, KIF2C, KLF2, KLHL24, KLRG1, KNL1, KPNA2, KPTN, KREMEN2, KRT18, KRT33A, KRT86, KRTAP9-8, LAMB2, LAPTM4B, LDHA, LGALS3BP, LMNA, LMNB1, LMNB2, LONP1, LRRC59, LSM4, LTBP4, MACROH2A2, MAD2L1, MAGEA4, MAGEA6, MAP2, MCM6, MELK, MEX3B, MGP, MIGA2, MINDY3, MKI67, MLEC, MLLT1, MPPED2, MRPL27, MRPL52, MT1G, MT2A, MTCH2, MUC1, MUCL1, MXD4, MXI1, MYCN, MYO6, MYOF, NAA10, NARF, NCAPG2, NDC80, NDUFA9, NDUFS6, NDUFS8, NEB, NEDD4L, NEDD9, NIT2, NKX2-8, NLRP12, NME1-NME2, NOP56, NR1H4, NRTN, NSMCE1, NT5C, NT5DC2, NT5DC3, NTN4, NUCKS1, NUF2, NUSAP1, NXT2, OR2Z1, OR51S1, OR52K1, OR5P2, ORAI3, OXNAD1, P2RY6, P3H3, P4HB, PABPC4, PAFAH2, PAQR4, PARP2, PARPBP, PBDC1, PBK, PCCB, PCDH11Y, PCLAF, PCMT1, PCNA, PDAP1, PDHA2, PDIA2, PDSS1, PEAK1, PFDN4, PGAP4, PGR, PGRMC1, PHETA1, PHLDB2, PIAS2, PIMREG, PKIB, PKP3, PLK2, PLOD2, PLXNB2, PNMT, PNRC1, POC1A, PODN, POLD1, POLDIP2, POLR2E, POMK, POU2F3, PPIB, PPIL1, PPP1R1B, PRC1, PRDX1, PRDX3, PRP4K, PRR14, PRRG2, PRSS16, PSAP, PSMB6, PSMB7, PSMC5, PSMD11, PSMD14, PSMD2, PSMD3, PTGER4, PTGR2, PTP4A1, PTP4A2, PTPMT1, PTPN12, RAB32, RACGAP1, RAD54L, RAD9A, RALY, RCC1, RDH13, RECQL4, RELN, RFC4, RIN3, RIPOR1, RNF128, RNF19A, RNPEP, ROMO1, RPL10L, RPL18, RPS14, RPS19, RPS2, RRAGB, RRS1, RUVBL2, S100A14, S100A6, S100A8, S100A9, S100P, SACK1E, SAMM50, SAP18, SARAF, SAT1, SCARA5, SCGB1D1, SCGB2A2, SCNN1A, SDHB, SEC24C, SEC62, SEMA6D, SENP2, SERPINB1, SERPINB6, SET, SF3B2, SH2B3, SIL1, SIPA1L3, SLC25A24, SLC2A4RG, SLC33A1, SLC38A2, SLC39A7, SLC5A6, SLC6A13, SLC9A8, SMARCB1, SMARCD2, SMC2, SMYD1, SNCG, SNRNP25, SNRNP40, SNRPB, SNRPF, SNRPN, SNX17, SNX9, SORL1, SPAG11B, SPAG5, SPRY1, SREBF1, SRP9, SRSF1, SRSF2, SRSF3, SRSF7, SSNA1, ST18, STIP1, STK16, STMN1, STOML2, STS, STYK1, SURF6, TACC3, TATDN2, TCN1, TFF1, TFF3, TFRC, TGFBI, TIMELESS, TIMM13, TIPARP, TK1, TKT, TLR8, TMEM160, TMEM45B, TNNT2, TNNT3, TPD52L1, TPI1, TRAPPC2L, TREM1, TRIM3, TRMT61A, TRMU, TSPO, TSR1, TTC39A, TTK, TUBA1C, TUBA4A, TUBB4A, TUFM, TXNRD1, TYMS, UBE2C, UBE2D1, UBE2S, UBE2T, UFD1, UNG, UQCC2, USP18, VILL, VIM, VIRMA, VPS41, VWCE, WAS, WDCP, WDR48, WWC3, XPO5, XRCC6, ZKSCAN7, ZNF214, ZNF26, ZSCAN29, ZWINT

Column: 1471-2164-9-348-S2.xls-48h_Ly294002-HGNC_Symbol
Genes (558): ABCA5, ABCC3, ACADS, ACHE, ACTA2, ACTB, ACTG2, ACTL6B, ACVR1, ADAT2, ADHFE1, ADPGK, ADRA1B, AFF1, AGR2, AGTRAP, AHR, AHSA1, AK1, AKR1B1, AKT1, ALDH2, ALDOA, ALG13, ALG14, AMBP, AMOTL1, ANKRD13D, ANLN, ANP32B, AP1M2, APOBEC3B, ARF3, ARF6, ARHGAP35, ARHGAP4, ARHGDIG, ARPC1A, ARPC1B, ASB3, ASCL2, ASPSCR1, ATAD2, ATAD3B, ATAD5, ATF3, ATOSA, ATOX1, ATP1A3, ATP5F1B, ATP5F1C, ATP5MC1, AUP1, AURKA, AURKAIP1, B4GALT2, BACH2, BAG3, BCAS3, BCAT1, BCL6, BCLAF1, BFSP2, BIRC5, BLMH, BMP7, BPIFB1, BRCA1, BTG1, BTG2, BUB1, C11orf58, C19orf53, CA5A, CALCOCO1, CALD1, CALML5, CAPN11, CAST, CCDC28A, CCDC50, CCNB2, CCNDBP1, CCPG1, CCT3, CCT5, CD19, CD40, CD55, CD70, CD9, CDC42EP1, CDC45, CDC6, CDCA5, CDCA7, CDCA8, CDH16, CDK6, CENPF, CENPM, CENPU, CEP55, CHAC2, CHEK1, CHMP2A, CITED2, CKB, CKS1B, CLCA2, CLIC3, CLSTN2, CNPPD1, COL8A2, COLEC11, COMMD4, COX4I1, CPLANE2, CRIP1, CRK, CROCC, CRY1, CSF2RA, CSN3, CSTB, CTPS1, CXCL12, CYBA, CYCS, DAPK3, DBI, DEF6, DERL1, DHFR2, DHRS2, DHX35, DMRT3, DNAI2, DNAJA1, DNAJB2, DNAJB9, DNAJC14, DNALI1, DRC3, DST, DTL, DTYMK, DUSP1, DUSP6, DYNLRB2, ECE1, ECE2, ECHS1, ECT2, EDF1, EDN1, EEF1A2, EFHC1, EGLN2, EGR1, EGR2, EIF2B5, EIF4A1, EIF4B, EIF4G1, EIF5, EIF5A, ELAPOR1, ELOVL5, EMD, ENO1, EPN3, EPRS1, ESPL1, ETFDH, EXOSC9, F11R, FAH, FAM131A, FANCA, FASTKD4, FBP1, FBXW5, FDPS, FEN1, FH, FLII, FLRT2, FOS, FOXD3, FOXM1, FOXQ1, FRY, GADD45GIP1, GAL3ST1, GAPDH, GASK1B, GBP1, GFRA1, GGCT, GGH, GJA10, GLO1, GPR137B, GPSM2, GRM4, GSS, GSTA1, GSTA3, GSTA5, H2AC6, H2AX, H2BC12L, HABP2, HDGF, HDLBP, HES6, HJV, HLA-B, HLA-F, HLA-G, HMGB1, HMGB2, HMGCS1, HNRNPA1, HNRNPA2B1, HNRNPAB, HNRNPDL, HOXB2, HSD17B11, HSD17B14, HSP90AA1, HSPA8, HYLS1, IDH2, IER3, IGFBP2, IGFBP4, IGFL1, IL25, INHBB, INSIG1, INTS11, IQSEC1, ISOC2, ITGB1BP2, ITGBL1, IVL, JTB, JUNB, KEL, KIAA0586, KIF14, KIF2C, KLF2, KLHL24, KLRG1, KNL1, KPNA2, KPTN, KREMEN2, KRT18, KRT86, KRTAP9-4, LAMB2, LAPTM4B, LDHA, LGALS3BP, LMNA, LMNB1, LMNB2, LONP1, LRRC59, LSM4, LTBP4, MACROH2A2, MAD2L1, MAGEA1, MAGEA12, MAGEA3, MAP2, MCM6, MELK, MEX3B, MGP, MIF, MIGA2, MINDY3, MKI67, MLEC, MLLT1, MPPED2, MRPL12, MRPL27, MRPL52, MT1G, MT2A, MTCH2, MUC1, MXD4, MXI1, MYCN, MYO6, MYOF, NAA10, NARF, NCAPG2, NDC80, NDUFA13, NDUFA9, NDUFS3, NDUFS6, NDUFS8, NEB, NEDD4L, NEDD9, NIT2, NKX2-8, NLRP12, NME1, NOP56, NR1H4, NRTN, NSMCE1, NT5C, NT5DC2, NT5DC3, NTN4, NUCKS1, NUF2, NUSAP1, NXT2, OR2Z1, OR51S1, OR52K1, OR5P2, ORAI3, OXNAD1, P2RY6, P3H3, P4HB, PABPC4, PAFAH2, PAQR4, PARP2, PARPBP, PBDC1, PBK, PCCB, PCDH11Y, PCDH20, PCLAF, PCMT1, PCNA, PDAP1, PDHA2, PDSS1, PFDN4, PGAP4, PGR, PGRMC1, PHETA1, PIAS2, PIMREG, PKIB, PKP3, PLK2, PLOD2, PLXNB2, PNMT, PNRC1, POC1A, PODN, POLD1, POLDIP2, POLR2E, POU2F3, PPIB, PPIL1, PPP1R1B, PRC1, PRDX1, PRDX3, PRKDC, PRP4K, PRR14, PRRG2, PRSS16, PSAP, PSMB3, PSMB6, PSMB7, PSMC5, PSMD11, PSMD14, PSMD2, PSMD3, PTGER4, PTGR2, PTP4A1, PTP4A2, PTPN12, RAB32, RACGAP1, RAD54L, RAD9A, RALY, RCC1, RDH13, RECQL4, RELN, RFC4, RIN3, RIPOR1, RNF128, RNF19A, RNPEP, ROMO1, RPL10L, RPL18, RPS14, RPS19, RPS2, RRAGB, RRS1, RUVBL2, S100A14, S100A6, S100A8, S100A9, S100P, SACK1E, SAMM50, SAP18, SARAF, SAT1, SCARA5, SCGB1D1, SCGB2A2, SCNN1A, SDHB, SEC24C, SEC62, SEMA6D, SENP2, SERPINB1, SERPINB6, SET, SF3B2, SH2B3, SIL1, SIPA1, SIPA1L3, SLC25A24, SLC2A4RG, SLC33A1, SLC38A2, SLC39A7, SLC5A6, SLC5A8, SLC6A13, SLC9A8, SMAD3, SMARCB1, SMARCD2, SMC2, SMYD1, SNCG, SNRNP25, SNRNP40, SNRPB, SNRPF, SNRPN, SNX17, SNX9, SORL1, SPAG11B, SPAG5, SPRY1, SPTLC3, SREBF1, SRP9, SRSF1, SRSF2, SRSF3, SRSF7, SSNA1, ST18, STARD10, STIP1, STK16, STMN1, STOML2, STS, STYK1, SURF6, TACC3, TAPBP, TATDN2, TCN1, TFF1, TFF3, TFRC, TGFBI, TIMELESS, TIMM13, TIPARP, TK1, TKT, TLR8, TMEM160, TMEM45B, TNNT2, TNNT3, TPD52L1, TPI1, TRAPPC2L, TREM1, TRIM3, TRMT61A, TRMU, TSPO, TSR1, TTC39A, TTK, TUBA1C, TUBA4A, TUBA4B, TUBB, TUFM, TXNIP, TXNRD1, TYMS, UBE2C, UBE2D1, UBE2S, UBE2T, UFD1, UHRF1, UNG, UQCC2, USP18, VILL, VIM, VIRMA, VPS41, VWCE, WAS, WDCP, WDR48, WWC3, XPO5, XRCC6, ZKSCAN7, ZNF214, ZNF26, ZSCAN29, ZWINT
